Paper: PMC7684764
Gene lists read by software from the paper's tables and supplementary files (Rummagene). Names were converted to human gene symbols, whatever the organism studied; row order is not kept.

Column: v1.xml-Table_4-HDAC_Classes
Genes (6): HDAC3 HDAC7 HDAC9 HDAC5 HDAC2 HDAC8
